Paper: PMC6908575
Source: Rummagene, which extracts columns of genes from supplementary tables. Genes are given as human symbols even where the study used another organism, and not in the table's order.

Column: 41467_2019_13662_MOESM6_ESM.xlsx-primers-Supplementary_Data_3_Oligonucleotide_primers_used_in_this_study
Caption: HS (TaKaRa Bio) with primers specific for chimpanzee and rhesus macaque CGIs (Supplementary Data **3**)  Supplementary Data 3
Genes (16): MCCC1 COL26A1 HECW1 BANK1 ZC3H12C CLDN23 GLIS3 RHOBTB3 ST8SIA1 HTR5A ZFP90 DNAH7 SORD AGBL3 SCIN ZNF396

Column: 41467_2019_13662_MOESM5_ESM.xlsx-Supplementary_Data_2-Unnamed_3
Caption: mice, we first curated a list that includes well characterized and putative maternally methylated igDMRs**2**  Supplementary Data 2
Genes (92): C3orf62 AHRR TRAPPC9 KIF26B IL12RB2 KRABD3 ZNF629 HECW1 PGBD5 SORD ZNF396 MCTS2 CFAP251 ZC3H12C FAM149A IMPACT DNAH7 FEM1A NAP1L5 HTR5A AGBL3 MOCS1 SNCB SPRN KLHL1 GPR39 NPAS3 AKR7A3 ZNF331 SPON1 SLC46A2 CHD7 CLDN23 PTCHD3 COL26A1 RHOBTB3 TRPC3 SPHKAP SNRPN LIN28B KCNG2 CYP24A1 RB1 BTNL9 MAPK8IP2 OPCML PEG3 RASGEF1C NPY SCIN MCCC1 FGF8 NNAT SLC38A4 FAM50B HGF IGSF9B CCDC71L BANK1 ZFP90 LIAT1 JAKMIP1 TMEM132E GRB10 TNR FGF12 SVOPL ANKRD30BL L3MBTL1 ZFAT DNMT1 IGF1R PDE4D PLAGL1 CMTM3 WDR27 RAPGEF5 GPR78 MAP2 INPP5F GLIS3 CDH15 ST8SIA1 SNU13 THAP3 GRID2 SIX2 DLGAP2 CD83 MOBP CHST15 JMJD1C
